Paper: PMC9120926 (part 4 of 4)
Gene lists read by software from the paper's tables and supplementary files (Rummagene). Names were converted to human gene symbols, whatever the organism studied; row order is not kept.

Column: Table_2.XLSX-turquoise-A1BG-AS1
Caption: the gene modules “brown,” “turquoise,” and “gray,” which contain 293, 370, and 411 genes (**Supplementary Table 2**)  Four gene modules associated with RPL  Click here for additional data file
Genes (350): LMTK3, CDC25B, GPIHBP1, RBFOX3, LIPC, STXBP6, GRIK1, SAMD9L, EPAS1, C19orf81, CPNE8, HLA-F, SLC8A2, CD38, SLC5A12, SIGLEC15, TBXAS1, STOX1, ANGPT2, LPAR1, FBXO21, COA8, ERP27, MICAL1, CTTNBP2NL, NPDC1, SLC40A1, ATP8B4, ZMYND12, GAS1, MYH7B, CAPZA2, RBM24, SMS, VLDLR, FRAT2, SLC7A7, ABCA13, SSC4D, IFIH1, FAM174B, RIN2, INSYN1, LAMA4, CHRNA6, TMEM51, EVI2A, FBLIM1, ATP1B2, BATF2, ADGRL1, PRRX2, TSPAN4, TRPC6, THSD7B, SP110, SMAD7, TMEM163, PRKAR2B, DPH3, SLC8A1, SH3D19, SP6, COL9A2, SST, GNG4, RASGEF1B, MS4A4A, RNASE2, PLPP4, CLDN14, STRBP, HAS2, DOCK4, DOCK11, UBE2L6, GPR65, MSN, LATS2, ECSCR, SLCO2B1, EHF, PAK6, NEXN, MMRN1, ZNF165, RBBP8, CD48, CYBB, CFL2, DCDC2B, SYNPO, ZCCHC2, SRGAP3, PARVA, ANKFN1, MARK1, FCGR2A, WFDC2, MTMR7, ITGB3, PIK3R1, MAP1A, SPAG4, FBXO10, LYN, ALOX5AP, GREB1, ANXA2, DIPK1A, ZDHHC9, KCNN3, CD53, PCBP3, GDF11, CCR1, NDP, SLC9A9, PGAP2, SMAGP, MS4A6A, PPP1R1B, PAPSS2, CTF1, CAPN2, CALD1, IRAK2, KLRC3, LNX1, MAP2K6, PYM1, DDX3X, MPHOSPH10, HOXB4, FYB1, TNFAIP8, ITGB2, PALMD, TMEM45A, LAPTM5, OR51E1, ADAMTS4, OVOL2, NTN5, ADAMTS9, SOAT1, SNX5, PTPRE, TGM2, FBLN5, HEXIM2, CDC25A, MSC, SLC39A4, CD93, SLC33A2, PCSK1, PAM, SPAG8, CERK, ARSG, SGIP1, NID2, IL10RA, EFHC2, SLC35F2, RERGL, RDH10, GLT1D1, ERBB4, STAB1, ADPRHL1, DOK5, PCDH17, PTGR2, MAF, ENG, GALNT6, LAMP3, ITPRIP, METAP1, MET, CLMN, SYN2, ETV2, PNMA2, PDZD8, NPTXR, TMEM117, STON1, RAB26, FERMT2, AKAP7, HR, ABHD8, RHOQ, CAV2, XK, PLCB1, ASPRV1, VSIG4, ALPL, PLPP2, PSMB10, PRNP, NFIA, MMP1, EMILIN3, POLR1F, VEGFA, VPS41, HRC, FGF2, HLA-B, SYNM, NCAM2, KCND2, CLU, FCGR2C, SCIN, XPR1, NAV3, GBP1, MNMIP1, RGS7, AOC3, ANOS1, SH3YL1, THSD7A, SLC36A4, NCF2, PLAT, PDE4B, SAMSN1, PCDH7, MTHFD1L, PINX1, RTN4RL2, TMEM80, RAMP3, CTNNA2, SLITRK5, OSBPL10, KIAA0232, SREBF2, OCIAD2, MRAS, HPGDS, CD300A, NAAA, DNAAF8, HOXC6, ARRDC3, FHL5, IGSF9, TNNC1, ESRP1, OR10H2, NMNAT2, SPATS2, CASP1, FOXF2, TOX3, KCNAB3, SYNPO2, NRGN, TPRG1, MESP1, MEI1, TSPAN5, CSRP2, RNF208, FNDC4, SERPINA4, MSX1, KCNG1, RFTN1, DLX5, OTUB2, RAB31, ENTPD2, IFI35, KLHL3, ACTA2, IMPA2, ZG16B, PLD6, KLHL31, TPM1, TNFAIP6, TMEM200B, HPSE2, TPM2, IGFBP6, PXDN, GSTO2, FGL2, GSDME, CYP4V2, HTR2B, EOMES, AEBP1, SLK, FLI1, ANK3, EFEMP1, GALNT14, RAC3, HOXB3, ELAPOR1, SLC46A2, PSG6, EEA1, CKB, VGLL1, GPR34, AFMID, PCP2, HES5, WNT5B, FSIP1, MSRB3, GIMAP1, CD163, ATF7IP2, CHD3, DNASE1L2, NKPD1, HLA-A, RAB21, NDRG2, CLIC4, KRT222, TAGLN, DUSP3, HCK, HSD11B2, PIK3C2G, SRGN, IL2RG, TRAM2, PROM1, CLDN10, BNC2, PTGIR, CHLSN, SLC1A5, ETV7, SDR39U1, TFPI

Column: Table_1.XLSX-blue-AASDHPPT
Caption: the blue, magenta, and gray gene modules, which contained 953, 150, and 283 genes (**Supplementary Table 1**)  Four gene modules associated with EMs  Click here for additional data file
Genes (940): PLTP, TNFRSF25, NSMCE2, CSE1L, C4orf46, ODC1, ZNF467, KLK10, MRPL32, ZNF513, RPN2, XKR8, SNRPD3, SRP54, LAT2, ABRAXAS2, PRR5, DBI, PPP6R2, LAP3, NEK7, RIN3, PLEKHG2, C6orf62, HSBP1, PDLIM2, GOLGA5, COMMD8, BNIP3L, HMGN4, KIF7, HGS, SPNS2, PUS3, UTP3, SMARCD3, FHIP1B, ESRP1, LIN37, NUDT11, PCMT1, SYMPK, ZCCHC9, AKT1S1, TMTC4, KLC4, ABCB10, PGPEP1, CCDC28A, RCN2, OGG1, LZTS2, AGPS, GLT8D1, LRRC61, ECE1, XPOT, ABHD8, ACAP3, SLC9A1, ENTPD2, FHOD1, BCAS2, ZMAT2, UBE2O, NNT, METAP1, GLOD4, RBM38, GGT7, HNRNPK, LRP5, ST3GAL2, NKIRAS1, PIBF1, DYNLT1, HAUS5, UBXN1, PDZD4, KIFAP3, RNF44, MEF2D, TXNDC9, PRKAB2, MRPL15, HMGN1, SLC39A13, GALNT1, TMEM91, ARL1, PEX14, TNRC18, HDAC1, RBM8A, BTBD1, RSL24D1, CCDC59, GNB1L, ERMP1, ZNF22, CMIP, CBX8, NPM1, RALBP1, PIGQ, PTOV1, CCDC71, SRPK3, USP20, GPSM1, PML, BOC, MLH1, SERBP1, CLIP3, CEBPG, SNX14, TAF12, SLC48A1, PLEKHG3, WLS, MRPS14, HSD11B1L, TMEM167A, VDAC3, CETN2, NUDT5, EXOC1, SNX4, FZR1, TNIP1, DPM1, LST1, EIF2S1, SEC23B, PCGF2, FBRSL1, ESRRA, PARK7, HIKESHI, PLCB3, UGT8, SNX6, PPA1, ZSCAN21, FAM43B, MTHFD1, PDHA1, CEP20, RHOT2, PSMD1, PDHX, SLC6A16, NSF, KLHDC2, CCDC25, KLF2, BCCIP, FAM114A1, PSMC1, ILF2, DDX20, CFAP36, AKIRIN1, YPEL3, CPLX1, CD276, THOC7, SKP1, BRAT1, RSPRY1, RTRAF, PARVG, EEF1E1, ADAP1, NFU1, PSMD7, EPS8L1, UNKL, TEAD3, PSMA1, BET1, HERPUD2, GTF2E1, TYW1, RPS25, LSM14A, KPNA3, ATOH8, YIPF5, CDC26, FOXRED1, VTI1B, ZMYM3, HAAO, USP1, RTEL1, ACP1, UBE2K, CYP46A1, FGD1, AKT2, ATXN10, CDC16, PNRC1, SLC25A23, CTIF, MRC2, AXIN1, IRF5, RASA1, NEK8, AGFG2, COL5A3, NOC2L, DECR1, FZD6, TM2D2, MRPL42, SIRT2, PRDX1, ELP1, CEBPZ, PCIF1, FRMD8, SGCB, PLVAP, GGCT, TNPO3, CC2D1A, ASF1A, LOXL3, ZMPSTE24, NUCB2, SCO1, CERT1, HADHB, SUB1, DGKZ, AMZ2, PPT1, RPL11, EIF1AX, ARHGEF40, NAP1L1, KATNA1, KDM6B, RAB11FIP3, GOLPH3L, THRA, IK, MRPS22, NAT1, AIDA, TOM1L1, MRFAP1, ITGB4, NRBF2, DDX1, ARPP19, IARS2, RXYLT1, SSR3, FAIM, LRP11, PCGF6, SOD1, COMMD3, ISCA1, ARMC1, AHSA1, VAMP7, CREBL2, TSNARE1, DCAF6, AMPD2, NRAS, SLC22A17, RPL22, LPCAT4, ZNHIT3, ABCC10, BTBD10, PDCL, TAOK2, IL13RA1, ACTR10, EAPP, ABITRAM, TOMM70, METAP2, KANK3, NAA50, CTR9, CAPN5, NUP107, RDH13, BTBD19, RAD9A, XPO5, SLC38A7, ADSL, MYPOP, RSL1D1, SFXN3, HIC1, C1orf159, PHAF1, USP38, HIGD1A, KLF16, CWC15, SAP18, SASH3, CIBAR1, SCRN2, MSH2, AKNA, DBF4, MRPS33, MNAT1, SEMA3F, EPRS1, LIMK1, MADCAM1, NIPSNAP2, SLC26A11, PIGC, ZNF408, RPA2, PLK3, DPY30, NDUFB5, DRAM2, ANKRD13D, COPS5, HADHA, GDE1, PGGT1B, ST13, RNF149, ORC3, WAS, IL18BP, GHITM, ANXA5, ESD, CDK10, OSBPL9, SNW1, NIT2, NMB, NOL11, MMP15, NCBP1, HMGB1, PAPOLA, SEPHS2, NOP58, EZH2, MRPL35, GTF2B, RNASEH1, SARNP, SPPL2A, LTB, PPM1A, NFYB, SEC11A, TCEAL8, IPO7, KPNA2, TRMT5, TRIAP1, HAPSTR1, NFKB2, EIF3A, ABCG2, SUPV3L1, VASH1, RBBP8, TNFRSF14, SRR, SLC25A28, ZCRB1, ZNF592, ANKRD27, LAPTM4B, DNAJA1, IDE, GTPBP1, MRPL50, PSMG1, GLUD1, CRK, RIDA, LY6E, LDAH, FMNL1, UTP18, NCKIPSD, RNF166, MED26, KAT8, CXXC1, HSPA14, HAT1, LYN, PUM1, SLC26A6, UBA2, CBX1, PPID, RAB43, RIPK2, RHBDF1, GNPAT, ADGRL1, ADCK1, TMED2, SUCLG2, FASTKD5, SLC66A1, PIGN, AIFM1, RABEP2, PLRG1, E2F5, ERCC5, SNAPC4, SNX11, MTSS2, ARPC3, PWP1, TM9SF2, ZNF830, COPS3, RBMXL1, HNRNPR, EIF3D, PSMC5, PDIA6, NOTCH3, PGM3, SRP72, RLIG1, CAMK2D, TRIP4, UBE2Q2, ANKRD13C, SUMO1, CEP57, SNX1, RFC4, SYNPO, SRPRB, DYNC1LI1, TXNDC12, ZNF703, RCN3, LMBR1L, RTN2, ASH2L, PPIL1, LIMA1, RAB2A, PEPD, ZDHHC1, RDH5, DSG2, TOPBP1, FAH, NUP85, ABHD4, KYAT3, SLBP, ZNF32, CHKB, LYSMD3, ATIC, HAPLN3, ZNF362, HDAC5, CACNB3, ZNF579, RPA1, ARMC10, FAHD2A, RBMS1, MRPS9, HEXD, C14orf119, ATP1B2, NFKBIB, ARL6IP1, ZNF668, PHF1, ENOPH1, PTP4A3, ASAP3, DMPK, GPSM3, CRY2, FBXL5, VBP1, LSM1, NARS1, IARS1, TIMMDC1, CDC7, VPS37C, SLC35A3, BRPF1, UPF2, SECISBP2, DUSP12, NDUFA6, KIF2A, GLIS3, WSB2, HNRNPH3, FMR1, TYMP, KIF3B, NRM, CDK7, HPS1, RBPMS, KGD4, CERCAM, UBE4B, TAPBP, SHANK3, TPRKB, CCDC24, RUVBL1, CTCF, PDHB, SHLD2, FUCA2, RIOX2, MRPL45, PGRMC2, RBM14, PCBP4, MAMSTR, CPSF3, RPL7L1, KPNB1, GPN1, PCYOX1, SPSB3, UNC13B, BBS2, SEC62, UCHL3, MRFAP1L1, ULK3, PTGR3, GDI2, SYAP1, AGA, FXYD6, EBF4, POMP, UBR7, RAB14, COL5A2, GNL2, KLHL22, TRIR, VKORC1L1, POLR1C, DROSHA, TRIM3, PSMC2, DDX24, SIPA1L2, NCKAP5L, CAT, UFC1, USP16, TMX1, STT3A, RAB28, PDLIM4, BTN3A2, YJU2B, SEMA7A, RRAS2, THAP12, PSMG2, KANK2, KARS1, POLR3C, SRP14, CLCN2, MIPEP, RPL36AL, PARN, ARID5A, POLR2K, POP5, MRPL48, PNPT1, TSN, HDGFL2, GMIP, HIBCH, TMEM60, ARL8B, DACT3, CEP63, ROBO4, EGFL7, HEXB, EPHB6, RPE, ATP6V1E1, SIRT3, SEZ6L2, ERF, IDI1, MITD1, ETFA, MAK16, DND1, SH3BGRL, SRP9, GRAMD1A, TBCE, MYO6, HMGN3, PRRT2, NPTXR, LTBR, NCOA4, POLL, CNOT10, ANP32A, PLEKHA1, PHYH, FERRY3, ZW10, AZIN1, MFAP1, OBSL1, ZFYVE27, IGDCC3, TMEM88, STK40, GNG7, SHFL, TADA3, FOXP4, S100PBP, SESN2, D2HGDH, NFATC4, SIN3B, PPP2R5E, FGD3, SYDE1, FAM32A, ATF5, ZBTB17, TATDN1, CLCN3, RPL6, ATRN, APBA3, SS18L2, VPS35, STAU1, RALGDS, TOMM20, RAN, YWHAQ, SEC31A, MAPKAPK5, PSMA2, ACAT2, TAF1B, ALDH5A1, RNF180, SSR1, PHKB, USP14, RNPEPL1, RWDD2B, IER5L, CSDC2, SLC4A1AP, DPH5, RARS1, SYNGAP1, H2AZ2, MUS81, SPINDOC, SDCBP, RPL22L1, KDELR2, PDE4A, IFFO1, INTS12, MMGT1, METRNL, EPOP, FCGRT, HAMP, YARS2, LCAT, GALT, LMF1, NCBP2, MRRF, SCARF1, TJAP1, LPIN1, HSP90AA1, PABPC3, TRAPPC6B, EPCAM, LYPLA1, MMADHC, CCT6A, SOX12, MRPS10, SCP2, PYM1, ABTB1, PPP1R8, CCT5, HTRA3, RNF170, RPL26L1, SELENOT, TTC1, CYFIP1, LRIF1, UBE2I, IMMT, ARFGAP1, ZBTB47, MZF1, MRPL18, VTA1, POMT1, RALA, SLC27A1, UBA5, DNAJB14, SNRPD1, GON7, TIE1, RPS24, TSC22D4, HSPE1, BIRC6, RPS7, SCRN1, UBE4A, SEPHS1, OXNAD1, ARL6IP5, MIER2, ECD, MAP2K7, ZNF512B, ZSCAN18, IL32, NUDT9, ASCC1, MBOAT7, HSPA5, CCDC47, FAM131A, ZNF777, SENP3, C8orf58, NAB2, FH, MAN2A1, MFNG, KLHL17, AMMECR1L, GNAI3, NOL7, MIB2, RNF14, ZNF823, MTPAP, MED9, CDK18, SIX5, MRI1, EIF3J, DVL2, DEF6, TAX1BP1, SLC25A35, NIP7, NAT14, OBI1, PTGES3, MTHFR, ARHGEF10L, WDR82, FAM43A, GPHN, DIS3L, JDP2, EEF1A1, GTF2H1, CNKSR1, LEO1, ZNF165, CYTH2, SACM1L, RPUSD1, EID1, GUF1, PSIP1, POLR3F, ABCE1, PPM1F, DOT1L, NDST2, IFTAP, BLOC1S2, CACYBP, SLC35A5, STX1A, TRIM11, SMYD3, CSDE1, POLE3, ADH5, ARLN, TMEM167B, NSA2, MTO1, LMTK1, ACBD3, BRD7, CCNG1, POGLUT3, NAE1, ADAM8, ZNF57, RPS6KA4, CDC123, OXSM, ZDHHC18, TMCO1, INTS15, KLC2, HELQ, ARHGEF2, CLCC1, LGALS8, BLMH, THYN1, DLGAP4, ZBTB48, TMEM39B, RGS19, OSTC, GTF2E2, CDK8, URGCP, ASNSD1, MRPL13, MEIS3, LRRC45, PHF10, PTGFRN, EIF2B1, CDC73, DGKQ, SMARCA5, VWA1, KIAA2013, GGA1, BET1L, BRI3BP, FOXS1, PLS3, EIF2A, CLDN15, NOTCH1, LDHB, NIF3L1, OSBPL11, TAF7, ANKRD17, HDDC2, MDH1, ECPAS, PDZD8, FTSJ3, RBM12, DHX15, COQ8A, MYO1F, RBX1, MORF4L1, RASL12, RUSC2, COG5, SRSF10, NRGN, SNX2, ADK, APOE, ZNF48, EXOC5, HINT1, PAQR7, MRPL1, CSPG4, NFATC1, OMA1, METTL8, PLA2G7, ADNP, ATG5, CBX7, ATP2C1, PTRH2, NMI, ARFIP1, MTIF2, SCFD2, MYL12B, UFSP2, ITPKB, GPBP1, LAMA5, PSMD10

Column: Table_1.XLSX-grey-AARS2
Caption: the blue, magenta, and gray gene modules, which contained 953, 150, and 283 genes (**Supplementary Table 1**)  Four gene modules associated with EMs  Click here for additional data file
Genes (262): F2RL2, GCNT1, DNALI1, MATCAP2, STARD8, GJB1, PDGFRB, TRIM6, ZNF571, CCNA1, FAM174B, PMCH, ARMH4, RSPH4A, ZCCHC18, NHS, ACADL, PCSK7, SUPT5H, FBXO15, TGIF1, PIH1D2, SULT1C4, NAA40, MUC1, RUNX1T1, SPATA17, PEA15, LRRC34, ZNF883, KDM4A, DCAF12L1, SNX16, CMPK2, SAMD9, EID3, SLC27A2, CCL4, NFKBIA, PCDH10, CD109, PNMA2, CLSTN2, CDC20B, UBE2D1, NXNL2, NLGN1, MIX23, USP27X, FANK1, FAHD1, C14orf132, TRIP10, ESRRG, GRB14, ZNF510, USP10, FBXO16, DAPK2, TMEM38B, SLC41A2, PHOSPHO2, CRACD, ATP5MC3, F13A1, TOP6BL, CAPSL, TMEM170B, CPE, ARMC3, ZNF649, SLC22A15, SEC16A, DEPDC7, IRF9, CFAP53, RGS7BP, HMCN1, ZNF546, ACSS2, CENPQ, FREM1, LRP8, AXL, RASD1, SERPINE1, SLC27A6, SLC2A8, ARNT2, TFDP2, ZDHHC11, ESCO1, STAMBPL1, PRDX4, CHAC2, SNRNP48, RAB38, TAGLN, ZNF280C, PRPF40B, PIGX, SAXO2, CCDC77, STIM1, SVBP, GCNT2, ZBBX, ZXDA, TOGARAM2, ZNF567, DNAJC12, ZHX2, EMILIN3, CLASRP, ASXL1, C7orf57, LRRCC1, EID2B, ADAMTS6, CLCN5, ZNF630, ANGPT2, MYL9, PIGW, PACC1, GCLC, LSS, PAIP2B, IFIT1, MDH1B, IL7, GDI1, ATL1, TAP1, ZDHHC15, AOAH, ZNF566, HERC6, RPS27L, DNAI3, HOOK2, GNLY, FBLN1, R3HDM2, SLITRK4, CST1, SYT1, GALM, APOO, RSPH1, TEKT1, CLSTN1, ANK2, WHRN, WIF1, ZNF800, JCAD, TMEM64, ZMAT3, CALCOCO1, ZC3H12C, CLGN, PSD3, SATB2, SUSD5, ZNF782, YARS1, GAS2, SCAPER, NIPSNAP3B, REPS2, DNAI7, CADM1, PRF1, CCL2, ANKRD29, FYB2, PZP, RRAGB, CCDC125, CST3, FUT8, GATC, PLXDC2, TLR1, RBMS3, ELOVL4, ZNF610, ZNF276, TSPAN6, ADCY4, ZNF485, KIF12, UST, DIO2, VASH2, SLIRP, CNTLN, ARF1, ADAMTS3, STEAP1, ITGA7, STAT1, ARHGEF1, GSN, AHNAK, SLC25A29, TNNI3K, MTFMT, DENND2B, KL, IFFO2, ARL15, NOL3, KLHL23, SPDYE2, CNTNAP1, CFAP95, EFHB, PGCKA1, SH3BGR, TSPOAP1, SPAG6, AKAP14, ARHGDIB, GKAP1, MT-ATP6, ZNF501, NUP62CL, STK33, DIRAS3, JUN, MAP3K14, ROBO2, TPP1, RTL5, ADAMTSL4, BAIAP2L2, TRIM23, LACTB, UBXN10, LOX, ADGRL3, SNTN, GBA3, SUSD1, C8orf48, CHEK2, TAF7L, CYP39A1, NBEA, DACH1, CTSW, MORN2, ADGRA2, RFX7, WASF2, RTP4, MEGF9, IFI44L, SULT1C2, PAK5

Column: Table_1.XLSX-magenta-ADAMTS19
Caption: the blue, magenta, and gray gene modules, which contained 953, 150, and 283 genes (**Supplementary Table 1**)  Four gene modules associated with EMs  Click here for additional data file
Genes (147): CCNE2, MCM6, VRK1, SIK1, SUV39H2, SHCBP1, ZNF704, POLE2, TCEAL7, ATAD2, SLC16A9, IER2, KIF15, PCNA, H2AZ1, SPINT1, NDC80, SLIT3, MELK, HMGB3, DLGAP5, NPR1, BTG2, TNFAIP2, TRNP1, IER3, ORC6, ASPM, ITGA3, LGALSL, CLCF1, RLN2, ANKRD45, NEMP1, FEN1, EXO1, CEP78, WDR76, HYLS1, S100A6, CITED2, BORA, BRIP1, S100A4, FANCI, DHFR, ARHGEF26, EGR1, CHEK1, CCDC34, CEP19, TNS1, NCAPG, JUP, PLK4, SEMA4B, MAD2L1, KIF11, SNRPF, CDH2, DUSP1, MCM10, GGH, SKA1, JUNB, CENPL, LRP10, DSN1, RFC3, CDCA2, WDHD1, HAUS1, AURKA, TRIM59, GPR137C, GADD45B, SMC2, FOS, TIPIN, MMP19, NCAPD2, ZFP36, RACGAP1, ANLN, GPSM2, KIF20B, FIRRM, ZNF280B, PRIM1, PCSK5, PRC1, APOD, RAD54L, CENPE, KIF14, NUSAP1, CDO1, FOSB, SKA2, LAMA1, NCAPG2, ANO4, P2RY14, PANK1, MEST, STIL, KIF18A, CKAP2L, RAD51C, RAD51AP1, DEPDC1, SPAG5, CIP2A, CKS1B, NETO2, KIF23, TNS2, TTK, HADH, KIF2C, CCNA2, MVP, SOCS3, BLM, ABTB3, FBXO5, DUT, NSD2, NUF2, LMNB1, TOP2A, MCM4, E2F8, SGO2, BRCA2, NCAPD3, ITGB3BP, CDCA7L, PDGFC, FIGNL1, PPP1R15A, CDC6, CENPN, ECT2, CDK1, DTL, NR4A1
